Source: Rummagene, which extracts columns of genes from supplementary tables. Genes are given as human symbols even where the study used another organism, and not in the table's order.

Genes (5): TBCA UTS2B ITIH2 MARK3 PKHD1
Column: 41467_2022_28496_MOESM9_ESM.xlsx-DCER_20_0-Nearby_Gene_s; 41467_2022_28496_MOESM9_ESM.xlsx-DCER_20_0-Gene_ID_Ensemble
Caption: Supplementary data 6

Genes (10): PRIMA1 NALF1 SNX29 PKHD1 HSPA12B GABRG3 SORBS2 CLVS1 GCKR ITPR1
Column: 41467_2022_28496_MOESM8_ESM.xlsx-CER_22_0-Nearby_Gene_s; 41467_2022_28496_MOESM8_ESM.xlsx-CER_22_0-Gene_ID_Ensemble
Caption: Supplementary data 5

Genes (6): CTNNA3 ITPR1 STOX2 GCKR DGKB GRAMD4
Column: 41467_2022_28496_MOESM6_ESM.xlsx-CER_18_0-Nearby_Gene_s; 41467_2022_28496_MOESM6_ESM.xlsx-CER_18_0-Gene_ID_Ensemble
Caption: Supplementary data 3

Paper: PMC8854598
